Paper: PMC8399424
Gene lists read by software from the paper's tables and supplementary files (Rummagene). Names were converted to human gene symbols, whatever the organism studied; row order is not kept.

Column: molecules-26-04825.nxml--NLC_Formulations; molecules-26-04825.nxml--Formulations
Caption: values for each component in amount (%, w/w), proportion, and pseudocomponents are shown in **Table 6**  Planning of ternary mixture of NLC containing Palmarosa essential oilX1F1F2F3F4F5F6F7F8F9F10F11F12F13
Genes (10): ATP5PF, F10, F11, F12, F2, F3, F5, F7, F8, F9
